Paper: PMC3679733
Gene lists read by software from the paper's tables and supplementary files (Rummagene). Names were converted to human gene symbols, whatever the organism studied; row order is not kept.

Column: 1471-2164-14-151-S1.xlsx-Table_S5-Unnamed_4
Caption: all pairs of phenotypes conformed to expectations, but they varied in strength (Additional file **1**)  Additional file 1: Table S1 Pearson correlations between all growth-related traits used in the analysis. Table S2. Complete growth QTL results for all chromosomes in this study. Table S3. Complete epistatic QTL results for all detected significant pairs in this study. Table S4. Results of a two-dimensional scan including the suggestive interactions (F > 8) detected in the scan. Table S5. Full list of UMP-related genes in the chicken genome. Table S6. Phenotypic averages for the body weight traits determined at different growth stages for the two divergent lines used as founders for the F2 intercross  Click here for file
Genes (179): AIRE, ANAPC1, ANAPC10, ANAPC13, ANAPC2, ANAPC4, ANAPC5, ANAPC7, BIRC2, BIRC6, BIRC7, BRCA1, BTRC, CBL, CBLB, CBLL1, CDC16, CDC20, CDC23, CDC26, CDC27, CHFR, COP1, CUL1, CUL2, CUL3, CUL4A, CUL4B, CUL5, DDB2, DET1, ELOC, ERCC8, FANCL, FBXO4, FBXW11, FBXW7, FBXW8, FZR1, HACE1, HECTD1, HECTD2, HECTD3, HECW1, HECW2, HERC1, HERC2, HERC3, HERC4, ITCH, KLHL13, LRSAM1, MAP3K1, MARCHF1, MARCHF11, MARCHF2, MARCHF3, MARCHF4, MARCHF5, MARCHF7, MARCHF8, MDM2, MGRN1, MIB1, MIB2, MID1, MKRN1, MKRN2, MUL1, MYCBP2, MYLIP, NEDD4, NEDD4L, NHLRC1, PIAS1, PIAS2, PIAS4, PJA2, PML, PRKN, PRPF19, RAD18, RBBP6, RBX1, RCHY1, RFWD3, RHOBTB1, RHOBTB2, RNF103, RNF11, RNF123, RNF126, RNF128, RNF13, RNF130, RNF138, RNF139, RNF14, RNF144A, RNF144B, RNF146, RNF149, RNF152, RNF182, RNF19A, RNF19B, RNF2, RNF20, RNF216, RNF217, RNF25, RNF7, RNF8, SH3RF1, SH3RF2, SH3RF3, SHPRH, SIAH1, SIAH2, SKP1, SKP2, SMURF1, SMURF2, SOCS1, SOCS3, STUB1, SUPT4H1, TOPORS, TRAF6, TRAF7, TRIM37, TRIP12, TTC3, UBA2, UBA3, UBA5, UBA6, UBA7, UBAC1, UBE2A, UBE2D1, UBE2D2, UBE2D3, UBE2E1, UBE2E2, UBE2E3, UBE2F, UBE2G2, UBE2H, UBE2I, UBE2J1, UBE2J2, UBE2K, UBE2L3, UBE2N, UBE2O, UBE2Q2, UBE2R2, UBE2Z, UBE3A, UBE3B, UBE3C, UBE4A, UBE4B, UBOX5, UBR1, UBR2, UBR3, UBR4, UBR5, UBR7, UHRF1, UHRF2, VHL, WWP2, XIAP, ZBTB1, ZNRF1, ZNRF2

Column: 1471-2164-14-151.nxml--Trait
Genes (5): MARCHF7, MID1, NRAS, TGFA, ZBTB1
